Paper: PMC9650549
Gene lists read by software from the paper's tables and supplementary files (Rummagene). Names were converted to human gene symbols, whatever the organism studied; row order is not kept.

Column: fvets-09-1047412.nxml--Unnamed_0
Caption: generated, with an average of 79,912 (varying from 79,473 to 80,221) sequences per sample (**Table 1**)  Gut fungal sequence data of the samplesC1C2C3C4C5C6C7C8D1D2D3D4D5D6D7D8
Genes (11): ACKR2, C2, C3, C4A, C5, C6, C7, DIO2, DIO3, MAB21L3, UBA7
